Gene lists read by software from the paper's tables and supplementary files (Rummagene). Names were converted to human gene symbols, whatever the organism studied; row order is not kept.

Genes (19): RPS15, RPS24, RPS29, RPS5, RPS19, RPS21, RPS27, RPS23, RPS20, RPS13, PSMD1, RPS17, FAU, RPS25, RPS28, RPS18, RPS26, HTR1E, RPS16
Column: TCT-23-e70296-s002.xlsx-CINAHL-Unnamed_0; TCT-23-e70296-s002.xlsx-ERIC_ProQuest-Unnamed_0

Paper: PMC12699287
